Paper: PMC7350406
Source: Rummagene, which extracts columns of genes from supplementary tables. Genes are given as human symbols even where the study used another organism, and not in the table's order.

Column: Data_Sheet_1.xlsx-Supplementary_Table_3-Unnamed_2
Caption: status revealed that six patients were non-smokers, and 10 were former or current smokers (**Supplementary Table 1**)  Click here for additional data file
Genes (28): CTBS, ICOSLG, APOB, PI16, POSTN, MUC13, APOA1, CD109, FAM3D, PPT1, GNPTG, LSAMP, SERPINA5, SERPINA4, VCAM1, C4BPA, F13B, ITGAL, RNASET2, TNFRSF19, COL1A2, TFRC, HLA-DRB5, AMBP, PLXNB2, PLG, MPO, SORT1
